Paper: PMC10879930 (part 2 of 2)
Source: Rummagene, which extracts columns of genes from supplementary tables. Genes are given as human symbols even where the study used another organism, and not in the table's order.

Column: Table_2.xlsx-Sheet1-Tag
Genes (1904): RUNX2, CLN5, TBXAS1, FKBP8, MAP2K3, ABCG1, SERINC2, MYO1G, KDM3A, MANBA, MYO1B, MOSPD1, LEPR, PA2G4, RIT1, HMGA1, RBL2, RHOT2, RGL2, CD14, USP8, LTA4H, CREB1, RPS6KA5, UBQLN1, ANKRD12, CPOX, MOSPD2, SYNE2, APOBEC2, RGCC, SPRY2, RFESD, EML4, MAMLD1, TLR6, QKI, HJURP, MAP3K5, RFX1, ACRBP, LOC728392, EWSR1, CYBA, CBFA2T3, FLI1, VPS8, MS4A6A, ADCY7, RSRP1, NEURL1B, SUCLG2, RUBCNL, RFFL, SMCR8, CDKL1, PELI1, TMEM140, XPO7, TXN, DNTTIP1, MOB3A, S100A9, CNOT8, GLIPR1, TLR8, ZSWIM6, SERPINB10, UBN1, MCM4, JAZF1, RASD1, ARHGAP30, ST13, SLC46A2, SNX6, ID1, SLC16A2, RRAGB, HMBS, SBF2, CAPN12, DUSP28, SLITRK4, CHST7, SGMS1, MORC3, NELL2, TGOLN2, ELOF1, TSPO, CRYBA2, POLR3D, RPS6KA1, RBP7, DYRK2, IFIT2, HNRNPM, PARP14, RPN1, DDX5, MFAP1, AOC2, RPL35A, GPSM3, SMIM5, TM7SF2, FST, PGF, LGALS1, ADGRE3, HBM, ANKRD2, VMP1, MS4A14, PDE3B, PREX1, UBE4A, SERF1A, CNPY3, HSPA1A, YPEL4, CD164, APLP2, SERPINA1, RBM25, COL18A1, RBX1, DPEP2, CLK2, OSTM1, UBE2J1, PXN, FLII, UPF1, FUNDC2, SAT1, CIZ1, BCL11B, TSPAN7, CRLF3, BOD1L1, N4BP2L1, NTAN1, ZBTB2, DOCK2, FKBP1B, VCAN, SESN3, SPTSSA, GNAQ, PBX1, RAP1GAP, SPEN, CD59, PRKAR1A, PPTC7, LAMTOR4, MAP4K5, MGME1, RTN1, FBP1, HSPA5, PTPN6, GBP2, ATP6V0B, TMEM167A, ANP32B, NCOA4, VWC2, LAT2, MYCBP, ARHGEF18, CXCR2, ADAR, RNF149, RASA3, FAM20B, HSD17B11, RPS6KA3, FCGBP, STAT5A, NINJ1, PAK1, HAL, GRK3, EP300, CREB5, TMEM217, MAP2K1, ZNF212, REPS2, RBM47, SNRK, HAGH, LRRC15, TAP1, AMD1, TTC36, NUDT4, CYFIP1, EFR3A, NPRL3, SCPEP1, RAG2, ADIPOR1, H2BC26, TIMM23B, VSIR, RSBN1L, SLC4A1, TOR4A, MALT1, ARF6, TPK1, C5AR1, PDZD8, ACSL6, TMEM86B, TYK2, ELK3, JDP2, ERG, ISCA1, PLCG2, KAT2B, SLC6A8, CFLAR, EPS8, MXD1, ZNF33A, POC1B, GTSF1, THEM5, SIGLEC9, NUDT1, MSL2, PPT2, FAM32A, SPTA1, LSM12, TMEM260, IFFO2, SLC25A38, SIN3A, FPR2, ARPC3, E2F1, USP15, SLC16A1, IFIT1B, TNFSF13B, PDK1, NUAK2, TNFRSF10C, EOMES, CLEC7A, NSUN3, BTG2, PCSK5, SP110, CCNL1, BPTF, ACSM3, NAT14, EVL, MBD4, CNPPD1, IFNLR1, FAM91A1, C9orf72, DOHH, PIP4K2A, SSH2, AGO2, SETBP1, PRR5-ARHGAP8, TLX2, ZC3H11A, PLEKHM1, BTN2A1, HLA-DPA1, SCLT1, P2RY10, UBQLN2, RGS10, PNPLA2, KLC3, MPZL3, GDF15, TARS1, IGSF6, FCMR, FNIP2, TFRC, ZEB2, SELENBP1, TYROBP, PNP, CTSE, SERPINA9, AMFR, ITPRIP, CHUK, DNAJB4, PDK3, PRRC2C, HES6, SMPD3, HNRNPH3, SNX10, LGALS3, NLRP3, BID, TPGS2, PPP2CB, TCF3, HBQ1, IFT52, CNN3, GNAI2, LDLRAD2, YTHDF3, NLRP12, CORO6, POP7, N4BP2L2, NRGN, GADD45A, IL13RA1, FRY, ARG1, TLCD4, FPR1, KAT8, ZNF267, EFHD2, CLCN3, CUL4B, BLVRB, AKNA, EIF1B, JMJD1C, TES, EEF1AKMT3, ERMAP, ANPEP, RBM5, ANKH, MSN, TXNIP, NXF1, OSTF1, S100A11, PLAGL1, CLEC10A, ARFIP1, KHDRBS3, SH3BGRL2, RYK, DEF6, STK11, FBXO7, MAST3, CRH, MAN1C1, ACAD9, CIRSR, USPL1, BRD8, ABR, YBX3, TNS1, HLA-C, TRIB1, TM2D2, RNF13, TCP11L2, GALNT3, C5, HPS3, MINPP1, ZNF518B, HSDL2, MSI2, WARS1, OLIG1, S1PR3, RHOG, COPS3, CASP8, CDC50A, SOX6, PRDX2, RNF14, CD27, SEC24B, LRRK2, CASS4, ZNF516, ZDHHC2, CDC42EP3, MTMR11, EPDR1, TMEM50A, RPIA, DIO2, MON2, SLCO3A1, SIRPA, NAGK, PJA2, ABHD5, PIK3C3, TLR7, CXCL1, RBFOX2, F2RL1, HSPA6, ICAM1, RIPOR2, SGTB, CTSZ, TJP1, QPCT, ELOVL6, TMEM127, PLEKHO2, SAMHD1, FBXL4, PRR13, LNX2, SEL1L3, BLVRA, PFDN4, KCNJ2, RHOQ, PLIN3, USP3, ARPC2, WDR11, CDKN2C, WIPF1, SLC48A1, PSMB9, SLC7A5, KCNH2, SSR1, TXNDC12, RSU1, IQGAP1, EMP3, CYLD, HIVEP1, TSHZ3, FCER1A, SARAF, LCP1, DPCD, NPDC1, IL1RN, KDM3B, FCGR3A, TOPORS, STK4, GLB1, DPEP3, GJC1, PLAUR, DUS2, SASH3, MAP2K7, RGS18, DUSP6, NFKBIZ, CDK8, VCF2, PPP1R3B, RASSF4, USP36, RGS19, IGF2BP2, MYO18B, MT-CO3, TAL1, TANGO2, TRANK1, WIPI2, HERPUD1, TRPM6, H2AC6, SRSF1, SYPL1, TMOD1, PGAM1, NAPA, SNX1, GMPR, ACVR1, CSF2RB, ZDHHC18, ACBD3, RAMAC, HAPSTR1, ECHDC1, MCAM, AIF1, SOS2, SNAP23, ZZEF1, CREG1, TMBIM6, GET3, BCL2L1, ENSA, CD53, POLR2B, LAMP1, ARHGAP45, HHEX, CD74, UBE2O, HVCN1, TUBB4B, INTS15, SMOX, ODC1, AP2M1, HLA-A, XK, GMCL1, AHNAK, CSF3R, VPS41, CAMKK2, ZER1, ARMCX5, TET2, INIP, PPP1R2, HTATIP2, MDFIC, FCER1G, GNG11, ME3, FUS, TUBB1, ZNF862, DHTKD1, ARPC5, TEPSIN, TMEM60, IGF2R, OTUD1, SCML4, BNIP3L, LILRB4, SLC66A3, AGTRAP, AKAP10, ABO, RGS16, ECM1, P2RY13, LCP2, DNAJC6, STOML2, KLHL7, TAMALIN, FAR1, SLC45A4, APOE, HDGF, SMCO4, TRIM58, ANXA2, PCED1B, CTSH, TFDP2, KLF4, MYH9, NRIP3, BTLA, THEMIS2, FGL2, COTL1, CD177, PPM1M, PLSCR4, TBC1D9, SP1, LRRC28, DENND1B, NDE1, SNX9, UBE2D1, FUNDC1, EPB41, RNF24, STAT3, LIN7A, IRF1, LILRA2, EVI2B, GASK1B, ARHGAP23, ZNF559, MX1, UBXN6, IFI30, CELF2, CASP5, PEPD, RILPL2, YOD1, GYPB, C3orf62, LPAR2, HCAR2, PLAT, KCNS3, GCA, ARG2, CCDC112, DOCK11, IL2RB, C9orf78, KLF1, WDFY3, GIMAP1, SLC14A1, CSK, TRAF3IP3, NBEAL2, IFNAR1, PKN3, SMPDL3A, FBXL3, LBR, LOX, NEDD9, ICOS, BMP2K, SLFN12, HEXIM1, MT-ND4, SRRD, ELANE, MPP1, RLIG1, TPRG1L, LAMC1, SMAP2, MPHOSPH8, TFEC, H1-0, DYRK3, PTPN12, RCBTB2, SETX, LCK, KLF10, FFAR2, THAP5, SPARC, TSPAN5, PRELID1, EPB41L3, LACTB, NOTCH2, PTAFR, BIRC2, PLXDC2, ZDHHC19, GPAT3, SMCHD1, CAT, GLT1D1, EPB42, ANK1, SETD1B, NCOA6, AHCTF1, ATP6V1A, AGO4, ITPR1, SERPINE1, H3-3B, DIPK2A, HLA-E, HARS2, SIPA1L1, NLRP1, RNF130, MMP8, LYSMD2, TOR1B, YIPF2, ZMAT2, SRSF4, PARP9, KANSL1, AGBL5, HELZ, DENND3, CX3CR1, DOCK8, FAM13B, PCTP, DGAT2, IKZF1, GLOD4, SRPRA, AMN1, CSF2RA, S100A6, ANKRD9, IFI16, EIF3J, ZNF23, DPYD, RNF182, ZNRF1, TMEM200B, STK17B, TSC1, ZBTB21, RIMS3, SLC43A1, METTL22, CAVIN1, SH3BP2, RC3H1, GRB2, BTN3A2, ACAP1, DCAF12, METTL9, CPT1B, SLC12A6, ERBIN, CBX1, NCF4, CLASRP, NUMB, BIRC3, TOR1AIP1, PTTG1, CUL1, ZDHHC7, FGFR1OP2, ACAP2, CCNY, CENPV, CTHRC1, LANCL3, NUDT19, GNAI1, MX2, GABARAPL2, GIMAP5, LGALSL, PINK1, POLR1D, GDE1, ACTN1, DRC8, VASP, CA1, NRBF2, PXDN, BLTP1, TFDP1, NSD2, KCTD12, ECSIT, RIN2, ZNF117, CST1, PTGIS, OSBPL8, PRAM1, IL10RB, FCGR2A, SLC46A3, XPO6, ATG16L2, PPT1, RAB22A, BOLA3, LSP1, ISG20, RNF146, MGST1, SPOPL, NEDD4L, CYTIP, TNFSF8, TNFSF10, CHI3L1, WDR26, ST6GALNAC2, TM6SF1, KRT23, IFNGR2, PSMD12, SPECC1, GLRX5, PPP6R1, CFP, SNX13, KAT6A, HACD1, PILRA, CEP63, GUCD1, RBMS1, PDCD4, PISD, BBS10, FBXO9, PPOX, ERICH1, TEAD4, CMTM2, OPTN, MAF1, METTL25, BIN2, HCFC1R1, TUBA1A, PYGL, USP12, MANSC1, EXOC1, CD36, RAD21, SNCA, SUPT20H, TK2, EIF4H, PPP3CB, JARID2, RAB13, REXO2, TLE3, CLEC14A, STRADB, UBR5, ZNF653, SLC7A1, CMBL, MPC2, CXCR1, RBMXL1, RAB18, RHAG, CSTA, CD300LF, GNS, PRKAG2, DCUN1D1, TMBIM4, CDA, AQP9, RSRC1, ARHGDIB, FAM120A, CHMP2B, TMCC2, FCHSD2, HYCC2, DDX46, GMFG, ATP2B1, MAFB, IL1B, PF4, UBE2R2, FRMD4B, EPOP, RNASEL, HLA-DMB, SGK1, EPHX2, ATP6AP2, CYRIB, HPS1, AHSP, RIDA, ORMDL3, ST8SIA4, WLS, SHARPIN, SERPINI1, NFKBIE, CABP1, ADA2, KBTBD2, PPP3R1, UBLCP1, DTD1, BCL10, CMTM3, MBOAT7, MAPK3, C16orf54, COP1, HLA-DMA, ITGAM, TNFAIP8, ABHD2, CPEB2, SYNE1, TBC1D5, PCCB, STK10, UBL3, PPP2R5A, HCK, GNAI3, DCAF10, THAP1, PDCD10, FAM193B, PRC1, NFKBIA, CASP1, HOXD3, TPX2, TMEM71, SLC7A7, NIN, ARL4C, ALOX5, UBE2M, ZNRF2, NEK7, PEA15, BCOR, TBCEL, AK4, KANK2, CTSC, SCIMP, CMTM6, PPP1CB, SEMA4D, ICAM4, RASSF2, RAD23A, TMEM43, DPEP1, TDRD7, CAPZA2, KATNBL1, CYB5R4, PIGX, RTN3, ACSL1, RNF123, CDK5R1, GRINA, DHX29, PAPOLG, PPP3CA, DOCK5, ATXN7, OSBPL11, GYPE, NFIX, GIT2, STEAP4, MT1G, TAGLN2, UACA, HSP90B1, IFRD1, CFAP144, PLEK2, TMSB4X, IMPA2, HERPUD2, DDX60L, PIK3R2, PGM2L1, ADAM28, TAF12, CALM2, SQOR, PHC2, PI3, NAP1L4, HEMGN, BCAT1, RAB7A, IFNAR2, CISD2, FOXO3, CLEC11A, ARID1A, CYTL1, AP2S1, SVIL, LYPLAL1, SKP1, TIMP2, ELF4, TGFBR2, PRSS57, SMIM10, F13A1, CCDC50, IFRD2, RAB27A, RAB6A, GPR34, ARL4A, CCNT2, THBD, MAU2, MPEG1, DMAC2L, GID8, TCEANC, GPR68, TNFAIP3, SATB1, GPR155, MYL6B, GGT1, PPP2R5B, TBC1D2, ADAM8, C1QTNF4, PYCARD, GCLC, APOO, CLIC2, ITGA7, ILRUN, NOD2, PGK1, LY75, ZYG11B, IL32, ATP5F1E, FNIP1, DMXL2, DNAJA4, GK, SEMA4A, PRNP, ELOVL5, SLC7A6, MYO9B, SMAD4, TLR2, ZHX1, CCR7, CCR3, BICD2, UBAP1, CRISP3, THOC7, SLC71A1, NAGA, SPTLC1, BRAF, JAM2, ITM2B, PIAS1, GLCCI1, CTSG, IGLL1, RAB11FIP4, PRKCD, PTPRD, RAB6B, SRPK2, MBOAT2, QNG1, PCNX1, PRKCB, MID1IP1, PECAM1, IL17RA, ENTPD1, JAML, FEM1B, NIPA2, SEC62, B4GALT3, ZFP36, RACGAP1, PIM1, CCN2, CXCL5, MND1, SYNGR2, ABCG2, FRAT2, NFAM1, SOD2, LHFPL4, ADRB2, ITGAL, CHST15, PPME1, TXNDC15, BACE2, SOX4, FHDC1, ZNF766, SLC9A9, TMEM63B, CD3D, TMEM121B, ADGRE2, N4BP1, PDE4B, SH2D3C, TGM2, MFHAS1, YTHDC2, GYPA, SPAST, CD46, RAB8A, SPG11, SRD5A1, CYB5A, MMP25, SMIM24, KMT2E, NBPF1, HOOK3, IARS2, LYG2, SELL, TRIM21, STAU1, LILRB2, SNX3, MSMO1, BIRC6, ANXA5, MIDEAS, P4HA2, SLC22A16, DGKD, SLC2A1, XPC, ANKRA2, UBAC1, DNAH2, PITPNA, ZNF18, NMI, TRAF5, DMTN, HBS1L, MITD1, ATG9A, SRGN, ARL6IP5, TSPO2, FNBP1L, CAMK2G, MPPE1, GNA12, PICALM, SERTAD3, NFKB1, STX3, FBXO33, MAGT1, INHBC, TMEM170B, TMEM41B, TNFSF13, CEACAM3, KLF2, PIM3, RASGEF1A, UBE2W, RNF141, IMPDH1, CRTAM, AQR, CDC123, VAT1L, LEPROTL1, GAPT, FAM174A, LMBRD1, ETS1, RAB32, ATP6V1D, RERE, IL15, TNFRSF1A, ANO6, CYRIA, ATP6V0E1, ZNF200, PSMF1, NIBAN1, UBALD2, CCR1, FRYL, DENND2D, CA2, FARP1, CD34, IRAK4, RNF10, GRN, IL23A, TOP1, DESI1, CACNA2D3, TRIM8, EMC10, S100A10, TBL1XR1, PROK2, PDK4, TMEM158, LILRA1, MCMBP, CITED2, CHP1, FBXL5, CBL, ACP5, NAMPT, FIS1, DCAF6, CETN2, IFT20, BASP1, STX11, PSMB10, ALDH5A1, YIPF1, ARAP1, FCGR2B, SCYL3, SLC20A1, EGFL7, DNTT, CD48, SOAT1, CREBRF, TSEN34, BCL7A, TMED2, USP34, STXBP5, CD302, ACTG1, PARP8, SORL1, FKBP15, BIN3, ABCB10, PRTN3, FURIN, TK1, CSNK1G2, RUNX1, FGD3, AIDA, DENND10, RPL18, STXBP3, TOB1, CCNDBP1, FUCA2, CRK, IST1, TAOK3, CRLF1, CXorf65, OGA, DAZAP2, TREX1, HLA-DRA, JKAMP, MMD, FNBP1, BRAT1, ELF2, ZRANB1, OAT, HEXB, ABI3, CDC42SE1, EIF1AY, REXO5, VCF1, VIM, TPM1, NSMAF, S1PR1, HNRNPF, GPR146, PTPRO, FOXO4, E2F2, C16orf89, MICAL2, RHD, LRRC4, USF3, TCEA1, JAK1, SLC8A1, RUNDC3A, CDKN1B, H1-2, VTI1B, PITHD1, HLA-F, ASGR2, ZNF700, CHST2, S100A16, SMARCA2, MBNL3, PAQR9, FAM107B, OGFRL1, CD1D, CHMP7, SLA, DDI2, CCPG1, TMEM154, FERMT3, TAP2, REL, UBALD1, ABHD3, ADAP2, LYSET, TMEM121, CD163, MAP3K2, PPP4R1, S100A4, REC8, CDS2, UBE2F, RFNG, MNDA, IKBIP, LITAF, PIGB, IRF9, EML3, WDFY4, LRRC75A, C9orf40, H3-3A, ARID4A, CD300LB, PABPC1L, BLOC1S4, MFSD2B, IFITM2, PID1, CEBPD, CYSTM1, CYBB, SLC31A2, RILP, EMC3, FCN1, LENG8, FECH, RNF169, CASP4, CYBRD1, GCAT, DHRS7, LIPA, RNASE6, TNIK, PLCB2, TPMT, JAK2, MAP3K7CL, IER3, DDIT4L, SLC50A1, MYBPC2, SELENOK, STOM, PPP1R21, HBD, LY86, TRIM10, ALOX5AP, SKI, CPQ, STAG1, SCO2, OPN3, CSF1R, UBE2S, ODAD4, MICAL1, EHBP1L1, SKAP2, NCOA3, LTB, ITGB2, TNFRSF1B, MS4A7, CYSLTR1, ARRDC4, MYO1F, MEF2B, MIMS2, ARRDC3, BSPRY, CLPX, PHOSPHO1, SLC30A7, BCL6, BPGM, NUP133, RAC2, AK1, CARD8, ACP1, TM9SF2, YPEL3, FAM117A, MYO5A, BBOF1, TFR2, FNDC3B, CDC34, MTIF2, MEF2C, SIAH2, CSRP2, SLC1A5, RPGRIP1, LIMD2, GPR183, TIPE2, EGLN1, PTGS2, IL16, GATA1, RESF1, CPNE8, C1orf116, RNF135, DAPP1, PSD4, SULF2, PTPRC, NDUFAF3, TENT5C, CNEP1R1, TRAK2, NBPF11, TTC39A, FAM3C, BSG, CPD, GID4, SEC24D, SWT1, GPR137B, CD93, TAGAP, PGRMC1, NIPSNAP2, PLXNC1, OPA1, ST3GAL6, PIP4P2, BAZ2B, ST6GAL1, TUBG1, TGFBI, ART4, TCIRG1, TRIM33, MLKL, LRRC47, E2F3, KMT2C, TENT5A, SVBP, OR2W3, SLC27A2, KIAA0040, ZNF428, FAM8A1, CTDSPL2, CTSS, SUSD6, SH3KBP1, PCYOX1L, HNRNPC, EIF2AK1, RAI14, LGALS2, SPTB, PRDM1, MAP3K1, ADGRE5, NABP1, IGF2, SGPP1, LSMEM1, IL6R, LAPTM4B, SLC23A1, ACP3, ACOX1, SCAF11, RALB, GSPT1, HCLS1, UROD, GAK, DUSP1, ARHGEF12, CHPT1, SF3B2, C1RL, CD68, RAB11FIP1, HEG1, ALDH2, FHL2, MSL1, ZMIZ1, MYB, RAB31, HMOX1, PRKD2, LZTFL1, PIK3R5, RFTN1, DYNLT1, RAB29, BABAM1, ZNF180, WNK2, MPO, IER2, CMAS, INKA1, USP25, CRYBG3, PPP1R12A, IFNGR1, SACK1A, HP, ZNF318, ARHGAP26, SELPLG, SYK, IRF2, STAM2, VAMP3, CAP1, ARHGAP25, PLEKHG3, CCR2, LRRC2, ZNF20, PRKCZ, PDIA4, P2RX1, CRISP2, HK1, SLC13A4, ZNF106, SNX30, GFUS, ARHGEF3, IQCF5, MAP2K4, BEX1, APOBEC3A, SLC15A4, TLR1, MXI1, PKN1, BAALC, HAGHL, RNF11, MEFV, SNX15, CUL9, TAF4, TLR4, CAPZA1, AOAH, HEPACAM2, SCAPER, MGAM, TNPO1, ARTN, IRX1, EXOC8, RCOR1, PAK2, COL5A1, RNASE4, CKLF, CAPG, ATP11A, HMGCR, UBN2, LPGAT1, NFIL3, RNASET2, CHMP1B, CPVL, NATD1, MSRB1, RBPJ, ZBTB34, BST1, FEM1A, PHF20L1, PLEKHO1, RNF103, CXCR4, UNC119, FAXDC2, PPIF, TMCC3, RBM43, PARP12, NPEPPS, TKT, RIOK3, UGT3A2, CORT, UBE2V1, MT-ND1, GIMAP8, CST3, SLC16A3, CUL4A, KDM6A, ENDOD1, ZFP36L2, POLB, NCOA1, RBM38, IRF8, KIF26A, NEIL2, LAMP2, KEL, INKA2, RUNX3, PWP2, C11orf96, NPTN, NCF2, VNN2, DICER1, PSME4, DGLUCY, CCDC34, TMEM65, TIAM1, FAM43A, FYB1, MCUB, RTN4, CPPED1, PPP1R18, PTPRE, DENND4B, CD86, CLEC4E, PSMB8, OR2T33, EPM2A, COG5, NAA30, GREM1, SFRP2, LAPTM5, MAP7D1, UROC1, UBE2E2, PLEKHF2, SIGLEC7, CORO1A, DNAAF9, KCNK12, NRROS, HLX, ST6GALNAC4, NFRKB, TCF23, RAB24, IFI27, RHCE, YWHAB, DCAF11, LILRB1, MAP3K8, RAB1A, HNRNPH2, WNK1, PPCDC, ZNF423, GIMAP4, MS4A1, RP2, AMPD2, CDK5RAP3, ATP6V1B2, IL10RA, KIAA0232, MCOLN1, ALDH9A1, TBPL1, ZNF398, MTHFS, CTNNAL1, RAP2A, APBA2, CUX1, MUC4, CARD16, AQP1, TMSB10, ARHGAP9, COA1, PSAP, MKRN1, CAVIN2, NOTCH2NLA, FAS, NUTF2, MPPED2, CD300A, RAF1, PPIAL4G, HBE1, NRN1, CTSA, CDC27, RGS2, IGF1R, DPM2, PLBD1, NME4, TRERF1, PLEK, OSBP2, TMEM14B, RTF1, ERLN, MED13, IRS2, SRGAP2, LMTK1, ALAS2, PKN2, FOSL2, ADGRE1, ARHGEF37, ATP6V0D1, RAB2A, ALDOA, PDHB, HLA-B, MT-ATP6, UBE2H, CEACAM6, MAP3K3, VAV1, STK38L, KBTBD7, TERF2IP, DEGS1, VCPKMT, ATF5, RBM6, C1orf162, CEP19, ALDH1A1, KRT1, PLEC, LYL1, RAB5IF, TICAM2, CTBS, LST1, GGTA1, NADK, SLC6A19, ASAH1, IRF2BPL, DDX27, R3HDM4, SERINC1, MCUR1, STYX, LYN, NDEL1, MYD88, CEBPA, TPBG, FXYD5, WASHC5, MAN2B1, MOB1B, BMAL1, LPCAT1, PCMTD2, SDCBP, RAB2B, KCTD18, SIPA1, WASF2, RIGI, TUT7, NOP10, LRRN3, AP2B1, INTS8, PSMB3, MVP, ABCC4, SHTN1, BTG1, HLA-DRB1, TREM1, PELI2, ACTR3, ITPRIPL2, FSCN1, YIPF6, ASRGL1, CHRAC1, CEBPB, DENND5A, TBC1D10C, CLK3, CAPN2, SERPINF1, ASAP1, GGPS1, DYNLL1, KLF3, CCDC47, GALNT5, TIGD3, TRIM56, KCNK6, NNMT, SMNDC1, ANXA11, VPS26C, RICTOR, CEP350, SLC15A3, CFD, FAHD1, CPXM1, PTEN, CREBBP, ZC3H4, USP32, ARPC1B, HCST, ACKR1, NUFIP2, FAH, RAP2C, ELFN2, CLEC4A, SLC12A9, DEPP1, CLEC12A, RAB11A, TMEM144, KCNJ15, DAP, PIP5K1B, S100A2, FTH1, ALAS1, TMEM33

Column: Table_4.xlsx-Sheet1-Gene
Genes (749): ARRDC3, CDC42EP3, NUTF2, P2RY13, XRN2, COTL1, OSBPL2, TRAPPC12, SSH2, SPG11, SUPT20H, GCAT, XPC, TNFSF13, RAB2A, RAMAC, DEF6, TLCD4, YIPF1, COP1, ELOVL5, MPPE1, LPCAT2, APBB1IP, MXD1, FBXO33, IFNGR1, YTHDF3, SPTB, TOPORS, MAPKAPK3, ATG16L2, SNX18, IFRD2, SIPA1, MAP2K1, CSNK1D, PPOX, JARID2, MAP3K5, IGSF6, IER2, KCNJ15, TLR8, PICALM, SOS2, FCGR2A, RGS2, PPTC7, UPF1, ANKRD12, SLMAP, LACTB, FAM91A1, NPEPPS, PTAFR, ARL11, IFRD1, STAT6, SELPLG, C16orf54, GCA, STAT5A, RNASEL, SNAP23, PTGS2, STK17B, KMT2E, PPP4R1, SLC71A1, TYK2, RNF19B, IFI30, RNF149, GLIPR2, PSMB3, ZMPSTE24, PIP4P2, RAB32, PTPN6, CTSS, SMCHD1, AOAH, TMEM216, BCL10, ZNF552, CASP4, CAMK2G, AMD1, SORL1, RILPL2, HSDL2, PLAUR, RTN4, MSRB1, CREB1, GLB1, TMEM154, HECTD3, DENND3, SNX10, MOSPD2, AFTPH, NEDD9, CPPED1, RTF2, TBCC, VSIR, LILRB2, CRK, ZNF200, OGFRL1, CTSA, ARPC1B, TRIB1, CA11, GIT2, C6orf47, CELF2, DUS2, KDM3B, CD46, NDEL1, CERT1, XPO7, IL13RA1, PIAS1, OSER1, NFIL3, HPS1, CFLAR, MYL12A, FRAT1, LPAR2, TKT, SYK, ITGB2, SRGN, SGK1, TMEM140, ARHGDIB, CDC50A, SIRT7, QKI, REL, ATP11A, STX3, ACOX1, PKNOX1, CHUK, RHOQ, VMP1, STX10, ZNF267, RTN3, RGS19, CFP, CAPZA2, MGAT1, TYROBP, GPAT3, ACTR3, RCL1, MTHFS, CARD8, PRCP, ARHGAP15, IGF2R, XPO6, NRBF2, GIMAP4, TM9SF2, NADK, CUL4B, SH2D3C, TESK2, TLR4, MAP3K8, RASSF2, DYNC1LI1, REPS2, UBE4A, GFUS, CHMP2B, AMN1, LST1, C5AR1, TRIM8, SAP30L, CEBPD, MEFV, TBXAS1, LRPAP1, ELF4, ARHGAP26, KCTD12, CHD1, OSTF1, MAST3, GALNT3, NME4, BLTP1, ERBIN, VPS41, FBXL5, FAM174A, ARHGAP9, SKAP2, S100A9, TGFBR2, PTPRC, STEAP4, FLII, RAP2C, FEM1C, EVI2B, GPR108, NUDT1, NT5C2, WDFY3, NUP214, NUFIP2, FTH1, FERMT3, NINJ1, FGL2, PIK3R2, PTPN12, PIK3R5, STXBP5, RP2, QPCT, ATP6V0D1, PLXNC1, TAF12, IMPA2, CORO1A, S100A4, NOP10, HCK, IMPDH1, PSAP, ATP6V0B, NEK7, ANXA11, FGR, GDAP2, RNF141, ASAH1, PLBD1, NAMPT, DMXL2, ALOX5, DENND5A, CD48, PITPNA, NSMAF, TNS1, VCAN, STK11, SH3BP2, TUT7, GNAI3, DOHH, HCAR2, KIAA0040, PRKAG2, BICD2, NPTN, TMEM50A, CD53, SETX, DPYD, GMPR2, FYB1, RAC2, ZNF341, MPZL3, PTEN, PLIN3, MYO1F, FCN1, NFKBIA, TCIRG1, SCLT1, DCAF11, SBF2, CEMIP2, LRRK2, KANSL1, SFT2D1, PLAGL1, MID1IP1, PIGX, RAB31, UBLCP1, RRAGC, METRN, RNASET2, ST6GALNAC2, CDA, IFNGR2, CPQ, AGO4, HLA-E, RAB1A, AGBL5, KIAA0232, RAB11FIP4, FAS, CEP63, DNTTIP1, RNF146, RIPOR2, IER3, ABR, HERPUD2, MOB3A, BID, SVIL, ARPC5, SP1, RBP7, PLEKHM1, SQOR, CLIC1, RNF130, WIPF1, RALB, RCBTB2, CCPG1, CHMP1B, PPP1R12A, TXNIP, MLX, N4BP1, BIN3, PIGB, BAZ1A, CD302, CRNKL1, CPVL, RESF1, IFFO1, ZFP36, C1RL, NSD2, VPS8, ITM2B, MANBA, PPP6R1, RSBN1L, RLIM, CYTIP, UBE2D1, HTATIP2, RAB24, NABP1, TOR4A, PKN2, FOSL2, CASP1, SLA, REC8, DERL2, CAP1, BOD1L1, MYO5A, TSPAN5, IRAK4, SLC45A4, PPT1, MPEG1, STAM2, RNF169, CYRIB, MSN, JMJD1C, GYPE, MIA2, ST6GALNAC6, NLRP12, LBR, MGRN1, TET2, HACD1, RBPJ, IL17RA, LOC728392, TLR6, CTBS, LAPTM5, ARAP1, SERINC1, H2AC6, PPP1R15B, ADAM8, PGGT1B, SCAF11, ACAP2, MTMR6, APH1B, TM6SF1, BIN2, PSEN1, CDS2, NIN, RNF24, RER1, TIPE2, IRF2BPL, STAT3, USP3, TRAF6, MAP7D1, DBNL, POLB, NLRP1, PLEK, HCLS1, PHC2, SRA1, LMBRD1, TNFRSF1B, GRB2, SETD1B, PPP1R3D, FRY, RGL2, PAK1, MYO9B, TMEM33, CCR2, TMSB4X, TMBIM6, EFHD2, APLP2, PDK3, SRPK2, CD93, ZEB2, PISD, ABHD3, STX4, FUCA2, IFT22, RGS18, SELL, SPTA1, IFNAR1, NBEAL2, ST3GAL6, JKAMP, RFFL, SLC2A1, SERTAD3, PGD, SLC50A1, IL10RB, PECAM1, MAP2K4, MCMBP, TLR1, PSME3IP1, RBMS1, SDCBP, EXOC8, PLEKHO2, FKBP15, CD300A, SLC7A7, NFKBIZ, ALOX5AP, TMEM185B, BCL6, ME2, CST3, FBXO38, CPD, DECR1, CD164, NCF2, PYGL, PREX1, ALDH5A1, CIZ1, FCGR2B, SIPA1L1, JPT1, C3orf62, PA2G4, PAPOLG, SOAT1, SLC25A38, TMEM60, LCP1, ACSL1, CYBA, LYN, CYB5R4, SNX6, CIRSR, ARHGAP25, NFYC, VNN2, PCNX1, UNC119, FPR1, SLC15A4, JDP2, VAMP3, NKX2-1, HINT3, CD300LF, CPEB2, S100A6, RAB11FIP1, RAB33B, RNF135, SASH3, EIF4E3, SULF2, DAZAP2, VIM, OSCAR, TAGAP, DPEP2, RAF1, ZSWIM6, LCP2, SDF2, CSF2RA, PJA2, USP8, IFITM2, TUBA1A, MNDA, CSF2RB, SERPINA1, TMEM43, ABHD5, PPCDC, PRKCD, GPR155, ATP6AP1, FAR1, PDE4B, RNASE6, GMCL1, SIGLEC7, HNRNPH2, VAV1, EGLN1, BST1, MAP3K2, NFE2L2, ARPC3, BAZ2B, TK1, ZNF18, CD1D, LILRA2, FFAR2, PPP2R5A, SYNGR2, ST8SIA4, CHST15, TMEM71, ANXA5, GLIPR1, DOCK2, CEBPB, CLEC4A, HSD17B11, TNFAIP3, ARID4A, GPSM3, ARTN, BTN2A1, ITGAM, GNS, ENTPD1, PLCG2, PPP1R21, ABCG1, CEBPA, LIMD2, TLR2, PRKCB, THEMIS2, TOR1AIP1, DHRS7, OLIG1, PHF20L1, GNG5, USP15, TENT5A, TCF3, DAPP1, S100A11, PTPRE, TMCC3, RAB7A, CEP19, PIK3CB, HYCC2, ZDHHC7, RICTOR, FGD3, NFAM1, CNPY3, LTB4R, CARS1, BMAL1, CAPZA1, LPGAT1, TXNDC12, TLE3, ATP6V0E1, CFD, ELF2, APOO, LAMTOR4, C1orf162, CYBC1, RACGAP1, CYB5A, CXCR1, LAMP2, SLCO3A1, TSEN34, CMTM6, LITAF, PRR13, NAGA, C9orf72, CLEC7A, RPS6KA1, SOD2, SNX13, ATP6V1A, CREBRF, CNEP1R1, MBOAT7, FPR2, CCNL1, FRAT2, ARHGAP30, JAML, HHEX, HSPA1A, RNF13, ADGRE5, RAB5IF, DUSP6, ZNF33A, CSF3R, PILRA, E2F3, HEXB, LSP1, RIPK1, BRI3, IL16, TPK1, STK10, NBPF11, ANKRD13A, TNFRSF1A, F2RL1, HAPSTR1, RHOG, HAL, CXCR2, PACSIN2, NCOA1, MEF2B, CSK, IKBIP, ATP6V1B2, DENND10, FAM120B, ITSN2, HSPA6, IQGAP1, PARP8, USF3, RERE, CASP8, RIT1, SPAST, LAT2, MYCBP, ARHGAP45, STX11, LAMP1, RAB21, PELI1, GK, PYCARD, CYRIA, SIGLEC9, H3-3B, ZBTB34, SUSD6, SNX1, TDP2, FNIP1, PELO, H3-3A, STK38L, NEIL2, FNDC3B, CEACAM3, IST1, ERICH1, TMEM260, SH3KBP1, MSL1, PTTG1IP, RAB8B, PGK1, MAP3K3, MOSPD1, CLEC4E, MCAM, UROD, ZNF428, NUMB, OSBPL11, MED13, SLC16A3, ATXN1, SCPEP1, AP2B1, SPOPL, TIMP2, OTUD1, TMBIM4, RBM47, DGLUCY, EMC7, TGOLN2, CD14, TNFRSF10C, NCF4, RPS6KA5, CARD16, STK4
